Source: Rummagene, which extracts columns of genes from supplementary tables. Genes are given as human symbols even where the study used another organism, and not in the table's order.

Genes (9): AQP3, CDX2, FGF4, GATA3, IGFBP3, NANOG, SCN5A, SOX2, TEAD4
Column: jrd-70-259.nxml-Table_1-Gene

Genes (11): AQP3, CDX2, FGF4, GAPDH, GATA3, IGFBP3, NANOG, SDHA, SOX2, TEAD4, YWHAZ
Column: jrd-70-259-s001.pdf-0-Gene

Paper: PMC11310381
